Paper: PMC9596396
Gene lists read by software from the paper's tables and supplementary files (Rummagene). Names were converted to human gene symbols, whatever the organism studied; row order is not kept.

Column: 41598_2022_20536_MOESM3_ESM.xlsx-Foglio2-Unnamed_2
Caption: number of druggable molecules to assess their expression in the different samples (Supplementary Table **5**)  Supplementary Information 3
Genes (20): PLK1, CDK4, CHEK1, MYC, AURKA, GLI1, CDK6, USP7, TGFB1, AXL, NEK2, PARP1, GLI2, PRKDC, TTK, SMO, CDK7, CDK9, SGO1, MAX
